Source: Rummagene, which extracts columns of genes from supplementary tables. Genes are given as human symbols even where the study used another organism, and not in the table's order.

Genes (333): AARS1, ABL2, ADGRE2, AHSA1, ALAS1, ALDH18A1, ALG5, ALOX5, AOAH, AP3D1, APOBR, APOO, APP, ARFGAP3, ARFGEF2, ARHGAP12, ARHGDIA, ATP11A, ATP11C, ATP1A1, ATP2A2, ATRNL1, AVEN, AZIN1, BACH1, BAG3, BCL2L1, BMS1, CAB39, CALR, CALU, CAMK2D, CANX, CAPZA2, CARM1, CASK, CCR1, CCT8, CD58, CDC73, CDCP1, CDKAL1, CDKN1A, CDYL, CEP170, CERS6, CHMP4B, CHORDC1, CHST11, CHSY3, CLPB, CNDP1, COMMD10, COPA, COTL1, COX6B1, CRELD2, CRLS1, CRYBG3, CSMD1, CTSC, CTSL, DCAF1, DDIT3, DDX21, DHX15, DIAPH1, DLGAP4, DNAJA3, DNAJB1, DNAJB11, DNAJB6, DNAJC11, DNAJC3, DPYS, DTNB, E2F3, ECPAS, EDEM1, EFL1, EIF2A, EIF2AK3, EIF2S1, EIF2S2, EIF3B, EIF3E, EIF3H, EIF3J, EIF4A3, EIF4E, EIF4G1, EIF5A, EIF5B, ELL, ELOVL5, EPRS1, ERP44, ETV6, EXOC6, FAF1, FAM114A1, FAM168A, FAM3C, FARSB, FILIP1L, FLT1, FMN1, FUT8, GALE, GALK2, GATAD2A, GCH1, GDAP1, GDI2, GFM1, GFPT1, GLRX3, GLUD1, GNLY, GON4L, GRB2, GRID2, GTPBP4, HACD2, HACE1, HEG1, HK1, HM13, HNRNPAB, HNRNPM, HOMER1, HPRT1, HSP90AA1, HSP90AB1, HSP90B1, HSPA4, HSPA5, HSPA8, HSPA9, HSPD1, HSPH1, HTT, HYOU1, IBTK, IDI1, IER2, IGF2BP3, IL17RA, IL1RAP, IL4I1, IMMT, IPO7, ITGAV, KCMF1, KCNAB1, KCNIP1, KCNMB1, KHDRBS1, KPNB1, LARS1, LILRB1, LIMK2, LPP, LRPPRC, MAGT1, MANF, MAP4, MAPK6, MAT2A, MBD2, MED27, MIDN, MLEC, MLKL, MORF4L2, MRPS27, MTCH1, MTHFD2, MTMR4, MYO10, NANS, NCF2, NCK2, NDUFAF2, NEBL, NEK6, NETO2, NFATC2, NFKBID, NIPA2, NOL10, NPM1, NRP1, OGDH, OLA1, P4HB, PACSIN2, PAG1, PANX1, PCDH7, PCYT1A, PDIA3, PDIA4, PDIA5, PDIA6, PDPN, PDSS1, PHF14, PHF20, PIK3R1, PIM1, PIM3, PISD, PLAUR, PLCB1, PLK3, PLP1, PLP2, PMM2, PNP, PPARD, PPARG, PPIB, PPME1, PPP1R14A, PPP1R14B, PSMA1, PSMA5, PSMC4, PSMD1, PSMD14, PTMA, PTPRJ, PUM3, RAB20, RAB39A, RAD23B, RBMS1, RGS19, RHOH, RNGTT, RPL10A, RPL13, RPL35, RPL4, RPLP2, RPN1, RPN2, RPS23, RSRC1, SDF2L1, SEC23B, SEC24D, SEC31A, SEC61A1, SEC63, SEL1L, SERPINB9, SETX, SH3GL1, SH3RF3, SHQ1, SKAP2, SLC11A2, SLC12A2, SLC17A9, SLC1A2, SLC1A5, SLC20A1, SLC2A3, SLC30A7, SLC31A1, SLC39A1, SMG7, SMURF1, SND1, SNRPA, SNU13, SNX3, SP100, SPATS2L, SPCS2, SPCS3, SQOR, SRM, STAG1, STARD4, STAT2, STAT3, STAU1, STIP1, STK40, STT3B, SURF4, SUSD6, TBCA, TBL1XR1, TF, TFG, TGFB1, TLN2, TM9SF3, TMC6, TMED10, TMED3, TMED5, TMEM181, TMEM50B, TNFRSF10D, TOMM40, TPM3, TRA2B, TRAM1, TRNT1, TRPM2, TXLNA, TXNDC11, UCK2, UGDH, UGGT1, UGGT2, USO1, USP15, USP37, VDAC1, VPS37B, WDFY3, WNT5A, XBP1, XPOT, YARS1, YWHAG, YWHAZ
Column: Table_1.xlsx-Table_S6-Unnamed_25
Caption: Committee were followed (Dutta et al., 2019). The detailed sample information is provided in **Supplementary Table 1**  Click here for additional data file

Genes (14): C2CD4B, CRIM1, FAM177B, HIF3A, HSP90B1, ICAM1, LAMC1, MT2A, NAMPT, NET1, PKIG, SLC5A6, SVIL, ZBTB16
Column: Table_1.xlsx-Table_S6-Unnamed_29
Caption: Committee were followed (Dutta et al., 2019). The detailed sample information is provided in **Supplementary Table 1**  Click here for additional data file

Paper: PMC9247150 (part 4 of 4)
